Paper: PMC4428571
Source: Rummagene, which extracts columns of genes from supplementary tables. Genes are given as human symbols even where the study used another organism, and not in the table's order.

Column: nihms660933.nxml--GENE
Caption: On NGS, 26 mutations were noted in 15 cases (**Tables 3**)  Genetic Alterations Identified Through NGS (N=15)TP53STK11CCNE1MDM2MYCRICTORAPCARID1AAURKACDKN2ACDKN2A/BCRKLFGF10FGFR3-TACCKRASMCL1PRKAR1ASMAD4SMARCA4TSC2BAP1ERBB2PIK3CAZNF703
Genes (22): APC, ARID1A, AURKA, BAP1, CCNE1, CDKN2A, CRKL, ERBB2, FGF10, KRAS, MCL1, MDM2, MYC, PIK3CA, PRKAR1A, RICTOR, SMAD4, SMARCA4, STK11, TP53, TSC2, ZNF703
